Gene lists read by software from the paper's tables and supplementary files (Rummagene). Names were converted to human gene symbols, whatever the organism studied; row order is not kept.

Genes (5): PRB3, GPANK1, CLIC1, C6orf47, BAG6
Column: main.pdf-4-Group_of_Animals

Paper: PMC10333673
